Paper: PMC11952575
Source: Rummagene, which extracts columns of genes from supplementary tables. Genes are given as human symbols even where the study used another organism, and not in the table's order.

Column: media-4.csv--gene
Genes (389): MS4A2 SLC2A1 RERGL MET NTN4 HIGD1B GPI CXCR1 KCNMB4 FCGR3A CD163 MMP9 TSPAN8 CXCL1 MYC PIM2 LGALS3BP CCDC78 MKI67 CTTN TNFRSF17 NEUROD1 CD40LG THBS2 CD1C CYP2F1 DLL3 CXCR6 CD40 CD24 CTLA4 GKN2 CD3E ATP1B1 ELF3 TMC5 ESR1 FOXA1 LTF ACKR1 S100B SYP TIGIT AGER CDKN2A P2RX1 HMGCS1 DUOX1 HPGDS CCL2 TMPRSS2 HES2 WWTR1 IGFBP3 MIS18BP1 TREM2 BMX ICA1 NAPSA PLVAP AREG AQP9 MTUS1 YAP1 OSMR BPIFA2 TGFB3 CD300E IQGAP2 SFTA2 WNT2 CXCL6 FABP3 CLDN5 STAT3 TNFRSF13B GPR183 ACE SLC1A3 TM4SF4 WT1 MUC5B IL33R PLA2G4F CXCL2 PDCD1LG2 CD19 CD80 EHF SELP ADAM17 RGS5 SEMA3B POU2AF1 CXCR5 SLC18A2 CXCL10 GFAP GLCCI1 HIF1A DIRAS3 TEAD2 FGFBP2 RUNX3 FGFR1 MMP12 CXCR2 F3 SCEL FGFRL1 PEBP4 OTUD7B LAMC3 ISG15 STMN1 CFB PIM1 COL5A2 TACSTD2 NKG7 IL6ST RARRES1 CD2 LILRA5 JAK2 FCGR1A CXCL17 CCR7 SELE UBE2C FN1 CD86 TGFB1 NOTCH3 CDH1 ACE2 GPR171 THY1 NFKB1 CSPG4 NOTCH1 IL1RAP NTRK2 KCNK3 ASCL2 ADAM28 ASCL1 LYVE1 KRT19 LGR5 CD247 LMOD1 RBP4 CXCL13 CEACAM6 SERPINE1 CDK1 CEACAM5 AGR3 ANPEP BAIAP2L1 NOTCH4 IL1R2 PCOLCE2 TNFRSF18 IGF1 SELL LILRB2 FAM184A TNFRSF10C ITGAM SVEP1 KRT5 PLN FSCN1 MZB1 FCER1A LAG3 ITGB4 DPP6 KLRD1 PTGS1 GPR34 MS4A4A CXCL12 CD8B CHGA VIM MYCN IRF1 IL1B AIF1 CENPF CP WFS1 MEDAG APOD RETN REST KLRC1 FOXP3 HAVCR2 CD28 SERPINB3 PDGFRB TGFBR2 TMEM100 MS4A1 SOX2 S100A7 FAS MALL FKBP11 FOXF1 NID1 TNFSF10 SMARCA4 CD27 S100P CD79A KDR RB1 LILRB4 LILRA4 CCNB2 CTSL NCEH1 NOTCH2NLA CCR5 KLK11 RND1 ASCL3 POU2F3 SFTPB PDCD1 CHGB COL8A1 ENAH KLRB1 SMIM24 STEAP4 PRSS3 RAMP2 CFTR FCN1 BANK1 MUC1 FGF13 KRT8 AR INSM1 FBN1 PHOX2B NEUROD4 EGFR STAT2 PAMR1 LTBP2 DMBT1 MMRN1 CLEC12A SPDEF ENO2 PI3 CNN1 ADGRL4 IL6 DGKG KRT15 MAP7 PDGFRA VSIG4 SFTPD STAT4 GPX8 PLA2G2A APOLD1 DES CD8A NKX2-1 GPX2 STC1 IL7R S100A12 IRF8 WNT7B SOX9 FOXQ1 PDPN STAT1 GLIPR2 CCNA1 EPCAM CD14 DNAJB9 MARCO MFAP5 FCN3 UPK1B SLIT3 SAMD3 CD4 SEMA3C FOXI1 ETV5 SLC15A2 NECTIN2 GZMK ADAMTS1 NOTCH2 FASLG FASN TNFRSF13C LGR6 HP GZMB CD34 TM4SF18 SLC7A11 CD274 JAK3 GNG11 KIT FGFR4 NCAM1 CSTA ECSCR MPEG1 PLA2G7 BCAS1 TCF4 GZMA S100A9 MYH11 MCEMP1 DCLK1 CD38 KRT7 SHANK3 JAK1 SPIB CXCL9 CLEC10A FCMR SYK FOXJ1 VWF TRPC6 SERPINA3 CD70 KIAA0319 SFRP2 P2RY1 LIF ATOH1 CD1A GLI3 IL6R MYCL KRT6A PROX1 CHIT1 KLF5 CD55 ARL14 SERPINB4 TP73 IL1R1 DAPK2 CLEC4E PCNA ADGRE5 CD68 GJA5 TC2N HES1 TCL1A SEC11C TOP2A PTHLH MYO6 HES6 TP63 UPK3B CD3D LCK CA4 AGR2 CXCL5

Column: media-5.csv--gene
Genes (389): KLRC2 MS4A12 SELL CDCA7 FOXA3 GUCA2B AFAP1L2 CD83 APOB SOX9 BATF LMCD1 IL7R CFTR SEC11C RGS13 NKX2-2 STXBP6 SCG2 GPX2 LTB CCL11 CXCL1 GALNT8 CST7 TRPM5 ARHGAP24 CDKN2B CD14 CTSB ADH1C IFI27 CPE LEFTY1 GNLY ITLN1 FCRL1 TUBB HEPACAM2 MMP1 CES1 IRAG2 CD24 REG4 ROBO1 KRTCAP3 NXPE4 PRF1 TIGIT CD8B BMP5 CLCA1 BMP4 TKT PLN NPNT CDK6 MUC12 CA1 TYMS ETV1 C1QB PIGR CADPS SIT1 SVOPL DEPP1 ETS1 AQP8 RAB26 CTLA4 C7 CLU CD79A SNCA PLPP2 SERPINA1 KRT1 GNA11 CHRM3 DNAJC12 ADRA2A GZMB RUNX1T1 ANXA13 MCEMP1 CCL4 B3GNT6 GUCA2A SELENOM SULT1B1 AGTR1 CD3G RETNLB PECAM1 PAPLN PLVAP SFXN1 LILRA4 GCG MS4A7 RARRES2 CXCR5 CD163 CYBB ACTA2 BMX GIMAP7 AKAP19 S100P ID2 KRT8 C1QC NEUROD1 GREM2 VWA5B2 PKHD1L1 OLFM4 CHGB ACKR1 SH2D6 EBPL LGALS2 ANXA1 ANK2 NRXN1 CREB3L1 LYVE1 GPR183 ABCC8 SH2D7 THBS1 KIT UGT2B17 MT1A TAGLN FCER2 ZEB2 KLRB1 CEACAM1 APOE MFAP5 AREG PBK DERL3 ARX LCN2 RGMB REP15 HHIP CTSG BCAS1 UCN3 PDE4C INSM1 ATOH1 FCRLA CD5 CDHR5 NID1 IL22 CMA1 MMP3 MAOB PSTPIP2 IFITM1 CALB2 CXCR4 WFDC2 C1QBP SCG5 CEACAM7 SDCBP2 SOCS3 IGFBP7 AVIL ANO7 ANPEP BEST4 BRCA2 ALDH1B1 CHP2 AQP1 IL17RB IL33R ADAM28 HES6 NOTCH3 HPGDS PLCE1 GZMA CDH19 MS4A8 GPRIN3 CCL20 ASCL2 MS4A2 AZGP1 SPDEF GZMK ROBO2 UGT2A3 KRT86 NUSAP1 TK1 CD36 TUBA1A PRDX4 TCL1A CD177 HRCT1 TNXB CD2 PPP1R1B SELENBP1 TNC UBE2C KLK1 CCL5 L1TD1 FKBP11 IL1B CXCR1 SLC12A2 RORA AKR1C3 IDO1 SELENOK RBFOX3 BEST2 DNASE1L3 ISL1 HMGB2 COL19A1 GALNT5 IRF8 IL32 MS4A1 FRZB FYB1 EPHB3 CLEC9A SLPI PDGFRB SPOCK2 RHOV COL1A1 TRAT1 TPSG1 SLC18A2 TFF1 GPRC5C TIMP3 CD79B FFAR4 TOP2A NRG1 LEPROTL1 RNASE1 LEF1 CEP126 MB CKAP4 CA2 EPCAM CXCL14 PROX1 RGS5 PTTG1 C1QA MYH14 NKG7 NCOR2 TNFSF13B TNFRSF25 BANK1 SOX4 SMIM14 CD3D LGR5 TTR RUNX1 CXCL11 SCG3 DUOX2 SLC26A3 ABCA8 CD40LG RIIAD1 CPA3 FOXP3 SLC6A8 CXCL3 CMBL KLRD1 TNFAIP3 NOVA1 MEIS2 IL1RAPL1 CHI3L2 CTSE PRPH COL11A1 CLCA4 INSL5 SLC26A2 CEACAM6 FERMT1 CDK15 RPS4Y1 SMOC2 S100A12 DPYSL3 CES2 ODF2L IMPDH2 XCL2 NOSIP GATA2 CXCL10 STMN1 KIF5C PAX5 CR2 RNF43 AKR7A3 TNFRSF17 VPREB3 ICOS SLC29A4 ERLN PTGER4 GREM1 IL4I1 F3 RAP1GAP PDZK1IP1 RFX6 RORC COL17A1 HDC VCAN RRM2 CEACAM5 CHGA CA7 CCL13 MKI67 PAX4 MSLN TMEM61 RBP4 GNPTAB CD6 CCR7 DMBT1 KCNAB1 CADM2 COL5A2 PI3 SFRP2 NET1 CA4 MAF LAMA2 CXCR2 SCGN CRYBA2 SPIB IER5 PLXND1 FABP2 HHLA2 PCLAF SCNN1A CD7 CD3E OTOP2 TBC1D4 RAB3B CD8A MLPH TMIGD1 MBP ITK IFNG FEV FCN1 HTR3E

Column: media-6.csv--Unnamed_0
Genes (417): MMP3 MAF RUNX1 MS4A12 CEACAM7 SMOC2 CD8A SERPINA1 OTOP2 GALNT5 HPGDS GCG RUNX1T1 MCEMP1 NKG7 CXCR1 MBP ANO7 ICOS AQP1 DERL3 RIIAD1 NET1 ALDH1B1 FOXP3 HDC HMGB2 RAB26 CXCL13 ITLN1 IL32 KIT KCNAB1 CA7 CD177 CEACAM5 C1QB GPRC5C CD3D CXCL1 SPOCK2 EGFR HES1 TKT RRM2 CHRM3 CTNNB1 SCGN NPNT ZEB2 WFDC2 TTR GUCA2A STMN1 SLPI RNF43 RORC GIMAP7 GUCA2B HEPACAM2 PKHD1L1 PAX5 SLC6A8 SFRP2 TCL1A PLVAP SELENOM ODF2L PDGFRA ROBO2 MEIS2 CYBB SOCS3 NEUROD1 CA2 RFX6 LAMA2 LEPROTL1 F3 PLN SLC26A3 PAX4 CADPS LAG3 DMBT1 SFRP4 VWF PDCD1 FRZB COL5A2 CD7 UGT2A3 NOTCH3 PTGER4 KLRD1 CCL11 LILRA4 ASCL2 STXBP6 PRF1 INSL5 DNASE1L3 NRG1 GREM1 PDGFRB CALB2 NOSIP DUOX2 SH2D7 SCG5 PROX1 CD2 FCER2 LEF1 UGT2B17 LMCD1 UCN3 ETS1 DPYSL3 LYVE1 SH2D6 FCN1 CEACAM6 COL1A1 ETV1 PECAM1 HTR3E TFF1 PCDH11X CXCL14 FERMT1 MSLN CCL13 MS4A7 CD6 BEST2 CXCL3 APOB ABCA8 ERLN CDK15 IL1B GZMA BEST4 PRDX4 HHIP RORA CXCL11 LGR5 TNXB GATA2 RGS5 CMA1 SIT1 PPP1R1B TMIGD1 CST7 TCF21 LCN2 CADM2 FABP2 CCR7 SVOPL C7 REG4 RSPO3 ARHGAP24 ADAM28 HAVCR2 CXCR4 PSTPIP2 CLEC9A PTPRB KIF5C ANXA13 TOX CA4 EPCAM PDE4C CTSE SLC18A2 TAGLN SELL L1TD1 PRPH SOX4 C1QBP CD8B CCL20 CYB5R3 CCDC80 BMP5 MS4A1 SMIM14 CHI3L2 DNAJC12 CD24 FKBP11 CMBL ACACB INSM1 CTLA4 LGALS9 ITK CD36 AFAP1L2 ACKR1 BANK1 PLXND1 CPE TUBB MT1A CREB3L1 ANPEP DOCK10 FZD7 RHOV OLFM4 CD14 CHP2 SFXN1 VCAN NKX2-2 RAB3B XCL2 PAPLN SNCA TRPM5 IER5 CDH19 SELENBP1 BATF IL33R PLCE1 CDK6 AKR7A3 ROBO1 MMP1 CDCA7 TNFSF13B CEACAM1 MS4A2 MFAP5 TRAT1 SDCBP2 GNLY SOX9 COL17A1 B3GNT6 CLU CHGB CD79A SEC11C NUSAP1 CDH1 LEFTY1 CCL5 MB KLRC2 CES1 NRG3 MLPH TNC THBS1 SULT1B1 MAOB CES2 MUC12 BRCA2 TNFAIP3 CDKN2B CTSB CTSG RBP4 AKR1C3 IFI27 TNFRSF25 CD83 S100P GZMK NCOR2 GPX2 ANK2 TIMP3 CD40LG CPA3 MS4A8 EPHB3 ANXA1 LGALS2 IFITM1 CXCR2 IFNG THBS2 FCRL1 IGFBP7 IL22 RETNLB BMX SCG2 CLCA1 SLC29A4 AZGP1 IL17RB AGTR1 FYB1 TIGIT MYH14 COL11A1 CFTR EBPL IMPDH2 SOX6 CD3E WNT5B COL19A1 SCNN1A ACTA2 BMP4 PCLAF SLC26A2 ARX SPDEF CA1 ATOH1 CRYBA2 CXCR3 ADRA2A MKI67 SERPINE1 SPIB PDZK1IP1 RGMB REP15 PLPP2 RAP1GAP CXCL10 KLK1 CD5 DEPP1 IL4I1 SOD3 VPREB3 APOE TMEM61 FFAR4 PTTG1 GPRIN3 VWA5B2 GNA11 KLRB1 TOP2A SELENOK KRTCAP3 ISL1 CDHR5 TUBA1A GZMB ID2 CD163 FEV RGS13 PBK CLCA4 ABCC8 KRT8 AQP8 NID1 ADH1C FOXA3 HRCT1 SCG3 TNFRSF17 FCRLA IL1RAPL1 AKAP19 NXPE4 C1QA TBC1D4 CD79B CEP126 CR2 S100A12 KRT86 GPR183 SLC12A2 BCAS1 IL7R NRXN1 IDO1 TK1 RARRES2 CKAP4 UBE2C GNPTAB RNASE1 CXCR5 CCL4 NOVA1 TYMS PIGR PI3 RBFOX3 IRF8 GREM2 CHGA AVIL IRAG2 HES6 AREG HHLA2 LTB C1QC CXCL2 CD3G INHBA GALNT8
